Gene lists read by software from the paper's tables and supplementary files (Rummagene). Names were converted to human gene symbols, whatever the organism studied; row order is not kept.

Genes (982): FBH1, AIRE, DNMT3A, RCAN3, RLF, PPFIA1, RPL36, TOX, PDP2, REXO1, PALM2AKAP2, LMBR1, DPPA3, NUP37, SCN2B, SYT15, FBXW8, STXBP2, TMPRSS5, SETD4, PDZD4, MPV17, HEMK2, TMPRSS3, AK2, GRIK1, AMD1, HCN3, LMNB2, THADA, XIAP, ATG9A, THBS2, WASL, LMOD3, DCAKD, SCN4A, STYXL1, SCG2, TOMM70, DLG2, UBA52, PDE1C, OSCP1, RS1, SH2D4A, SCN8A, RNF135, SLC5A2, PSMA7, ZDHHC5, TOMM5, MYBBP1A, DKK1, BBS7, CDK9, PRKRA, RPL31, LEP, BRD9, ATG2B, SRSF4, KIAA1217, CLEC18A, HCRTR2, CELF4, TMEM170A, GGA3, TKT, DNAJB2, WDR48, RAB44, TMEM18, OTUB1, CALU, SMPDL3A, IGF1, BTBD9, DDX54, DCLRE1C, SEMA5A, TPD52L2, SYT13, RASAL2, ANKRD54, OMG, RARS1, H3-3B, FAN1, MAGEB18, MGAT5, ABI1, NCAN, UBA6, DDX52, SLC25A19, SEC16A, NPY2R, ISY1, NDST2, SLC27A4, ERCC6, PHYHIPL, HNRNPU, GCSAM, GCDH, ABI3, SFMBT2, JOSD2, PAF1, CKAP5, MPHOSPH6, MEGF8, TIPE3, ATP6V1H, SLC5A12, TMEM168, ZAP70, NEBL, NEIL1, PSME4, RBP2, NECAP2, NFE2, TOR3A, PABPC1, SSR1, VPS35, SCT, SCG5, SCN5A, LYSMD3, NELFE, PDZD8, WDR70, TUBB4B, SYS1, CDK8, SMPD4, IGHMBP2, MRPL45, PROKR1, HHATL, CYFIP1, STAMBP, PHACTR1, HBS1L, KLHL28, WSB1, MED18, PACSIN1, AASS, TMEM167B, SNRPB, HOXA10, JPH3, CRYBA1, MRPS33, STRIP2, SLC4A7, ANKRD33B, KNL1, GANAB, TOP2B, CCDC63, ACVR1C, CTDNEP1, TNC, PSMD3, RAPGEF4, MAP3K11, GMDS, PMFBP1, CASC3, HOXB1, IFI44, ACER1, PTPRU, DDX51, MATN4, FICD, USP50, GALT, PIGQ, DLG3, CAMKK2, TMPRSS4, SORBS3, NEDD4L, CYP27B1, CELF2, PRSS22, JAML, ABI2, PRICKLE1, B9D2, SGCE, RABAC1, YPEL2, GFM1, SUGP1, MMP7, TMTC4, ACYP2, FBXO28, GDE1, B4GALT5, MAP4K4, SLC5A3, ATG16L1, GNB1L, PDXP, LMAN2L, TUBB2B, SDHC, PRODH, USP5, SYNCRIP, PBXIP1, LATS1, ETF1, MED22, PKP4, NECAB1, ANGPTL6, PRG4, VPS36, DCAF13, SLCO2B1, MAX, KHDRBS2, TCHP, ZDHHC3, WDR77, CCDC62, AGBL4, SCN7A, MEIS2, MAGEB3, DYSF, DNMT3B, MAP3K12, SRP9, UBAP1, FGFBP3, GGH, ATG7, HAS1, ABCA13, IFIT3, ACVR1, NCAPH2, TPP2, NDUFS4, PPFIA2, XPA, MYO1G, TMPRSS6, RAB35, CDS2, ANKS1B, PDPK1, NDUFA3, OMD, RPL23A, PMS2, COMMD7, ANKRD6, IFT22, ABCA4, ATG3, COXFA4, LDHC, TRIM28, MSMB, RAP1GAP2, DDX56, DDX47, UQCRC2, SLC9A9, PRPF40B, MAPK14, TUBB, DXO, HCRTR1, ZDHHC7, FBXO17, PDHX, GAREM2, FGD3, MAGEE2, SF3B1, CLDN1, HAUS2, PLD5, MSH3, PLCB4, VARS2, CCNG2, SCN1A, NEB, SUGCT, PNPLA8, RASSF6, BCL9, RBMS3, PPFIBP2, PROC, IGF1R, AGBL3, KIF15, NCKIPSD, CERS2, SLCO4A1, MAPK11, SH2D3C, ABCB7, BAALC, FBXO43, DDX55, LATS2, NSUN3, HEPH, LENEP, JAK3, RIGI, FGD1, CEACAM16, SH2D4B, IFIT2, METTL5, YPEL1, HHIPL1, PLD4, GRID2IP, MGAT2, USP45, ADAM11, TXNRD3, TPPP, CENPC, AKIRIN2, RSBN1L, BHLHE22, PDZRN3, FAM3A, FBXO21, DONSON, IFI30, ABHD6, NEDD1, ABCB4, MAPK12, BRMS1L, LIPE, ALX1, LNX1, MAP6D1, SNED1, TMX3, PSMA5, WDR72, SLC4A8, ATG2A, SMNDC1, CRKL, CDCA8, WHR1, RAB3GAP2, CCDC61, TNFAIP3, TMX4, AMY2B, SLC33A2, DNAI4, PSMD4, STX8, AARSD1, HAS3, LZTR1, STC2, ACER3, MGAT3, FBXO2, PPFIBP1, XBP1, NRAP, OTUB2, CEACAM18, FBXO42, PML, HNRNPUL2, LYST, CYCS, HERC3, ATP12A, NR1D2, ANKMY2, PSMG2, DNAJC21, GBP5, SLC5A1, FBXW4, STEAP2, IGF2, MOGAT2, BCL7B, ABL1, JAK2, CKS1B, ADAM10, GAN, PAQR7, ATP1A4, RMI1, MT4, SNCB, FBXO3, MNX1, PKP2, RAB2B, CCNJ, PACS1, AP1G2, PIEZO1, TCERG1, TOP3A, MRPL10, POP7, IDUA, TPCN1, EXOC1, SCRN2, TOR1B, MGAT5B, BTBD3, PMF1, PKP1, RIPK4, ASNSD1, RRS1, SH2D1A, NEDD4, DENND2D, SLC28A2, DNMT1, RBMX2, MUC5B, LIPM, PKN1, SLC28A1, GMEB1, SLC27A3, ARHGAP10, FIG4, NSUN2, MTA2, RANGAP1, SLC25A39, IGFBPL1, SFMBT1, LEPR, ACTG2, RLIM, CASR, SPSB3, CLCN1, MAGEA10, GANC, BRI3BP, MAGI3, BRSK2, MAGI1, MAZ, ATG4A, STAT6, RAPH1, PRF1, TYMS, XCR1, RAB33A, TPD52, TLCD2, TJP2, BRI3, N4BP2, LRR1, MPST, SDHB, STEAP4, DDX46, PACS2, BICDL1, SCNN1B, TEX10, PRDX1, TIPARP, E2F2, MPV17L, SLC28A3, FGFR1, SEMA4G, CSMD1, MAGI2, TOPBP1, POC1B, CEBPZ, ANKRD53, WDR62, HBP1, CELF6, MMP13, STARD4, ACTBL2, ABI3BP, NASP, HNRNPM, TMEM178A, RASA3, ABCA1, DDX6, CSGALNACT2, SLC4A2, AMFR, METTL8, PDP1, LIPI, PRSS35, MUC2, PMP22, PLD3, IGSF6, TPPP2, LSM7, MBD2, RAB33B, ANKRD35, SNCAIP, MRI1, GFER, PSAPL1, UHRF2, FGFR2, MCCC2, MTARC1, ACSS1, DNAJC2, BRWD1, BLOC1S5, RABIF, SCN4B, MMUT, ACSF3, DNAJC3, GRID1, MEI1, MFSD11, HEPACAM2, GRIN3A, DLG4, ATG16L2, SPEF1, H3-3A, SULT4A1, PSMB10, WIPF2, UHRF1, SNIP1, MPHOSPH9, MAPDA, RUFY4, MRPL40, CYP27A1, PKIG, LAX1, NEK3, LENG8, STOX2, CLCN5, PYM1, STARD6, SGCD, PNPO, RSBN1, YLPM1, TMEM169, SCN3A, RBM15, HACL1, FLNA, ADM2, MTHFD1L, SLC9A7, FSCN3, STING1, YIPF2, ANKRD29, HERC1, TMOD3, GFOD1, ISM1, STX4, MYH8, PPFIA4, ABHD11, BCO1, BST1, ANKMY1, PMPCA, UBE2R2, N4BP2L2, RUFY3, F13B, VASN, APOA5, MPZL1, MRPS10, YIPF5, SLC29A2, WRNIP1, EPHA10, UPK1B, BMI1, HCCS, STXBP6, MTG1, NDUFS3, ARHGAP12, NFIC, WDR59, YIPF6, FBXO16, RSAD2, IL2RG, NAPEPLD, SPSB2, UPK2, DNAJB11, SEC23IP, PPFIA3, SCN9A, ERCC5, FGD6, H3-5, ATP11C, B4GALT4, NUP210, TMEM184A, CSK, DAPK3, TUBB6, NUP35, KIF1A, GSTA4, SLCO2A1, AKNA, TNFAIP2, HS6ST1, CDKL2, DSCAM, RASA4, COMP, JPH1, MPDZ, NR1D1, CCDC106, GPLD1, WDR73, PMVK, LIPH, NUFIP1, THBS1, GAMT, ADORA1, PRRG4, CSMD3, TCF25, TMEM183A, SRPX2, GRIN2C, MAP4K5, CFD, PROKR2, KLHL25, ADK, KEAP1, ABCB11, NCOA1, UBA7, ACTG1, AJUBA, FBXO40, STYX, NUP214, SLCO3A1, CDH2, CYP7A1, ATAD5, ACSL4, MOV10L1, RNF121, LMNB1, DUOXA1, WSB2, P3H2, PAXBP1, GPR61, ANKRD46, ACVR1B, FLNC, TCN1, XPC, IGSF9B, TSR2, ASTN1, GCNT4, ACTR1B, BSG, DSCAML1, CRYAB, FAM43A, MORC3, AMIGO3, AMT, PNPT1, JTB, DUOX2, MAGEH1, TUBD1, PCOLCE, RPL12, TCHHL1, CARS1, RABGEF1, GSTCD, ASRGL1, ILF2, CBFB, SLF1, ZMAT2, SORCS1, RNF128, ANKLE1, HBEGF, TCERG1L, KHDRBS1, PDE6B, ID1, BRSK1, POP5, ACTA1, ERCC4, UPF3A, PDE3B, SLC25A38, DNAJC16, TOP3B, UBE2V1, ACTA2, SMO, RAB25, SEMA3G, WFDC3, MZF1, TMEM203, CLCNKA, CDX4, CENPE, UPF3B, LITAF, CALHM5, TTC21A, SNN, PRDX2, FBXO11, PKP3, MORF4L1, SCN2A, MYH9, STAT5A, N4BP2L1, SLC4A3, AKT1, DENND1B, FBXO41, CASS4, SH2D5, ADRA1A, PRPF40A, EXOC2, ARHGAP11A, SGPL1, AK5, GOLM2, PSMC6, RTKN2, SLC9A8, GLCCI1, NEK4, SRRM1, RAB4A, AMIGO1, HERC2, CYP51A1, EIF4EBP3, BSN, NOCT, SLFN5, WDR76, CDCA7L, PSMA6, STIL, IL31RA, STX11, RSPO1, YKT6, NFE2L1, MCEE, PLCB3, MED7, ADNP, LMBRD1, SNPH, PDHB, CHTF18, LIPT2, N4BP1, PKNOX2, ATG4B, STK25, SLCO4C1, ICE2, CECR2, WASF1, USHBP1, ANKS1A, TMPRSS2, PUS7, RABGGTA, HEMK1, DUOX1, LDOC1, RFTN1, PSMA8, BCL7C, RAD52, NAA11, PSMB5, RNF220, RABGAP1L, MBOAT1, COX20, ANKRD40, CERS6, FOSL2, PCSK1, SOWAHC, ISOC1, POLD2, HAT1, PABPN1L, SYNPO, SH2D2A, SOWAHA, PHACTR3, ATL1, MRPL15, PRG3, APOBR, UQCR10, MVP, MRPS18B, TOMT, RCBTB1, IL33, HOXA9, CSMD2, TMEM17, TYRP1, MMP12, GFPT1, TMX1, GPR39, SLC25A42, PAFAH2, SERPINB10, ASS1, RAP1GAP, LMTK1, RAPGEF3, OMP, DDI2, STEAP3, ATP6V1G3, METTL6, ARHGAP15, SNCA, ALX3, DDAH2, USP7, CEP43, NEK11, SORCS2, TYRO3, VPS26C, SOAT2, WDR46, SMOC2, SCN10A, NDST3, RABL3, MREG, B4GALT6, THBS3, CLEC2D, STARD13, ACER2, NCLN, NEIL2, MTFR1L, CLCN2, MUC20, RNF13, SND1, PRPF38A, TPD52L1, HDHD5, MELK, GLB1L2, STT3B, NECAP1, CEACAM19, ASPSCR1, ACE2, SCN3B, GFM2, SLC6A13, TDRD3, CLCN6, MUC5AC, TCEAL9, MRPS16, SLC22A12, AMTN, SNAI1, OVCA2, STIM2, PRDM8, MOS, SRPRB, DNAJC27, TIPRL, ADORA2B, TUBB2A, MTMR12, ABCA3, MNAT1, MEGF9, ACTR5, KMO, TUBB3, XAB2, TYK2, FLNB, LMAN2, TIPE1, MRPS17, TCF24, SRPX, RUNDC1, CSDE1, STAT3, CCKAR, VASH1, ERCC6L, PALM, TLE4, CRMP1, ATP11B, SKIC8, CLCN3, CDH19
Column: pone.0211739.s010.xlsx-Sheet1-Putative_targets_of_miR-880-3p

Genes (403): SIX4, PCDHA5, JUN, ISCA1, ACSBG2, ING5, MYO5A, VASH2, RNF144A, BRD8, MKRN2, CYP46A1, HADH, PHF19, BFSP1, VWF, GRIN2A, SIAH1, DKK2, PCDHAC2, MRC2, POR, MGST1, CHST4, MBOAT7, COPS9, ATP1A3, NEK1, MFN1, FAM20C, CHST7, TTF1, MSRB3, SDR42E1, KIF17, TRIM26, SH3GL2, WDR31, SLC1A7, APAF1, OTOP3, EPHA6, LCP2, BLTP3A, UBAC1, DLX1, TXNL1, SDCBP, BAZ2B, CSDC2, PTCD3, JPH2, ABCC2, NR5A1, USP54, RHBDF2, FAM20A, DYNC2I2, ZDHHC15, WNT10B, BAZ2A, ACSL1, B4GALT1, RIN3, ZFC3H1, RNF125, EGLN1, ZCCHC9, SEC22A, STK11IP, NEUROG3, JRK, PGM2L1, SFSWAP, PBX2, YDJC, PCP4L1, SLC30A10, UROC1, STAU2, FSD2, TTF2, NFAM1, FRMD4B, PBX3, PLEKHA7, PCNX3, SLC47A2, DPF2, UHMK1, DIO3, SRRD, B4GALNT2, EXT1, PDGFB, MYH7, STOML3, PLEKHA8, SLC1A4, SLC48A1, RNF150, CASP4, ITFG2, TSR1, TDRD5, SYP, FSD1, SIX6, FLCN, UBAP2, IGFBP7, CUBN, FSHB, CLK1, USP53, TK1, AHCY, RAB36, NDST1, USH1C, PPP2R5D, ZDHHC23, KIF12, RHEBL1, METAP2, NPY1R, GRIN2B, MYO5C, ICAM2, SETD2, STOX1, FHOD1, WDR3, ACP4, FBXL3, RNF112, AGBL2, SYNPO2, ZFHX2, RARS2, KIF13A, MTMR1, ARSB, FAM20B, MTM1, ZFHX3, GLB1L, COL10A1, ADIPOR2, KIF14, BMP15, NEURL4, SLC30A4, COL11A2, PLEK, SLC25A16, STOML2, HIGD1C, DCLK3, SNRPA1, TRIM3, SETD5, TANC1, GPC4, NEUROD4, FBXL2, PREX1, RIOK3, HS3ST4, RIPK1, SLC16A2, SH3KBP1, RAB3GAP1, EPN1, RELB, PCDHA6, MAP3K1, CYC1, GJA5, FOXB1, WDR45B, STAM, MVK, ENTPD3, TMEM177, SLC4A10, PLEK2, ZDHHC14, STK24, ARSA, NR6A1, REV1, FBXW10, PABPC5, MAFK, GFRA1, CSE1L, MSI2, FOXO1, PTRH2, WDR37, NDRG4, COL11A1, PRELID3B, MAP2K6, PPP2R5E, MAGEB16, CASP2, UGT3A2, VAMP4, F11R, WARS1, PDGFC, FOSB, GEN1, TLR9, PCDHB15, TTC19, ZDHHC8, BRDT, FOXO3, PDE1B, CSF3R, YBX3, SYNM, MFRP, ABHD4, STARD5, ZDHHC20, MRAP2, PGM2, ADH7, PCDHAC1, IYD, ORC3, FRYL, MYO3B, NF2, SEC16B, SLC75A1, DISC1, LCT, TXNL4A, RNF157, RASAL1, PRKD2, MYO3A, BRD4, LIG1, USH2A, P2RY4, FLAD1, HSPA5, BABAM2, NF1, PDE7B, ARAP3, RAB37, LDHD, SLC7A13, DENND2C, SIX3, SF3A3, STAM2, B3GNT7, REV3L, BRIP1, MAP2K7, PKM, FRMD4A, MOG, TALDO1, MBP, WASF2, SRGAP3, BBS1, SDHAF2, SERPIND1, SYNJ2BP, STARD9, AKT3, IGSF11, JCHAIN, SNRPF, MTMR10, RELA, SLC7A1, PGM1, FGF12, PLEKHB1, WBP11, ADD1, TDRD1, ADCY9, SLC16A13, CYLD, TNNC1, PAPSS2, PPP2R3A, FRY, PARN, PDE8B, SH3PXD2B, PDE2A, TXNRD2, FBXL19, CARNS1, AKTIP, STARD8, UQCC1, HDGF, NAP1L4, ADCY8, RAB43, SLC4A5, UBE4A, HHAT, RETSAT, SLC17A8, EXTL1, STARD7, CSF3, SLC30A2, PPRC1, USH1G, HS6ST2, STK3, DISP2, EIF4EBP1, MYH1, KANK2, TRIB2, ARCN1, STAT5B, GEM, TANC2, PKD2L1, MST1, CCNG1, CCT4, TXNL4B, PAX1, TCEANC, ZEB2, AKT2, PCF11, UTP6, ACTR1A, SLC22A14, UBE4B, CDNF, TRIM16, RDM1, NDRG1, EPHA7, PRKDC, HGS, LGI3, PDE6A, BIVM, STAT2, STON2, GFAP, RIPOR3, FLII, PCDHA7, MTIF3, HARS2, RNF122, DENND1A, SEC14L3, SNTA1, MYH6, DENND4A, EIF4E3, GEMIN4, CALHM4, AHCYL2, GGA2, PKIB, TECRL, PPTC7, CHST5, TCF7L2, MPPED1, SLC4A1, MMP15, WASF3, PCDHA4, MST1R, MYH2, ZFHX4, SLC17A7, FRS3, ABCC8, FHOD3, JAM2, VARS1, CYFIP2, HHIP, MYO1F, PPP2R2D, RPS19
Column: pone.0211739.s010.xlsx-Sheet1-Putative_common_targets_of_miR-741-3p_and_miR-880-3p

Genes (261): STK39, PPIP5K1, NUDT9, CPM, VPS4A, ENPP4, CENPB, ARRB2, NAPG, SLC29A3, NAPB, EPHA5, NARS1, SEC24A, CSF2RA, ESAM, ANKS6, ILDR2, PHYH, FAM53A, SLC16A7, ABCB9, DHH, SLC35G1, ATOX1, SPRN, PRPF39, SYNE2, CLK3, PRKG1, SPR, ATF1, AS3MT, E2F1, SYNJ2, CDCP1, MMGT1, UEVLD, GSS, ATP1A2, SFXN5, KIDINS220, ESRRA, ANLN, SDC1, WBP4, EPHA3, PUS3, MLLT3, HYAL2, ANKAR, CEMIP2, TRNP1, CAD, DPF1, CADM1, SYNC, SULF2, KHNYN, NEMP2, TRNT1, IBTK, TENT5A, CFAP36, MMEL1, NCAM2, GKAP1, TIRAP, NUF2, CLK4, NOMO1, SYNE1, RTN1, FAM43B, PRR5, TECPR1, SEC31B, LMTK3, TECPR2, HSD3B7, ANKLE2, ITGA11, APLP2, ITFG1, PRC1, HABP4, HERC4, SMN1, PAX7, SEZ6, UCN3, SEC61A1, KIF1B, COQ8A, CDH23, KIF18B, LRRFIP1, SOAT1, FBXL17, BMP1, RUFY1, WEE2, ANO10, MBOAT2, KLHL21, TMEM185B, PDZD2, SLC27A2, BRPF1, RIPOR1, KLHL26, FBXO8, ARHGAP17, CRLF3, PRX, CRNKL1, MAPK7, SGCB, CDCA7, TRIM75, CPAP, WDR89, SMG5, PDHA1, PRRG2, BRINP2, ATP11A, USP44, PARP10, NQO1, MTCH1, GTF3C5, LMOD1, ATAD3A, FRMD6, LRSAM1, CRYZ, AIPL1, IGF2BP3, DYRK3, SCRN3, ILDR1, SEMA4D, SEMA3F, LMX1A, SYNJ1, ATP6V1G1, NOL11, ULK2, FBXO9, COL14A1, TCF3, PFKP, LRRC7, LMO7, TIPIN, PARG, GPATCH4, UTRN, MUSK, LSG1, FAM50A, FBXL16, PDGFRL, PAX6, PLD6, CCT3, CAVIN4, CDC50A, PARP9, XKR7, RTF1, CDKAL1, SYNGR3, CCR9, SPDL1, LMTK2, RTKN, SGCA, KIF20B, EPHA4, ICAM1, SETD3, SULF1, EPC2, WDFY3, PALLD, SUGT1, LMF2, VPS53, CCR4, TMEM202, TRIM72, TRIM24, ACD, DOK1, IGF2R, CLN5, SEMA4F, FBN1, VPS4B, PAXIP1, EPHB1, SEMA4C, ZFYVE9, MAGIX, FBXL12, WDFY1, EVPL, SMPD3, PDZD11, CRK, ARFIP1, WBP2NL, RUFY2, KLHL29, RAB5A, NDUFS2, FBXL14, DDX20, AXL, CADM2, ATP10B, SEC31A, COBLL1, STMN4, SEC22C, TINF2, NLK, HERC5, HACE1, USP46, METRNL, PRRG3, PRRT1, ANKDD1B, NARS2, CENPL, KIF20A, VPS33A, CENPF, GRK2, EPHA1, MBD1, ASAH1, FRMD5, LYG2, TTYH1, MSTO1, MBNL3, ASAH2, RD3, ASNS, MARCKS, MAP4K3, NARF, SEMA4A, STK4, SPCS2, ERCC3, PPIL4
Column: pone.0211739.s010.xlsx-Sheet1-Putative_common_targets_of_miR-871-3p_and_miR-880-3p

Genes (331): EPC1, MAP1A, CRYBG3, TTC17, OTOF, ABCB8, TTC9, PRDM11, RCBTB2, SLC5A6, ARRDC4, TCF7L1, CPLX2, RNF24, HSPA4L, SCRT1, TMED1, NEGR1, FRMD3, POLA2, STX2, SLC5A7, EYA3, DIXDC1, CELF1, RNF216, SMUG1, FBXO46, NFIB, KMT2A, BMF, AP4E1, ATE1, NKAP, RDH8, COPA, RAD50, NKAIN4, TRIP12, P2RY2, TRIOBP, MSH6, SLC6A6, USP28, SLC9D1, COG3, TTC9C, VAMP2, ARHGEF9, ITGA10, STX3, NPC1, CBX6, GSTM1, RBMS2, TRIM17, XTBD1, ULK1, PAPOLB, PARP1, HOXA1, GIGYF1, RNF222, ZER1, NTNG1, SEZ6L, CELSR2, AP3S2, FZD1, SCRIB, SLC39A1, SETBP1, PLAA, SCRT2, NELFA, SHROOM4, GCNT3, TRIM25, CPLX1, ITCH, SLC6A11, PARP6, COBL, TBL1XR1, SLC5A8, NOSIP, CGN, BIRC6, CHD6, UIMC1, SLC7A11, SQSTM1, NR1I2, NEURL3, ZNF512B, ABCC5, GNG7, MASP1, SUFU, STOM, SRGAP2, GRIK4, TECR, POSTN, FLT4, PAPOLG, PALS1, SLC6A12, ZAN, GLYCTK, SELENOO, SLC7A2, SCAPER, GM2A, WTAP, ZHX3, PRKCQ, TMEM161A, WDHD1, NSD1, PPP2R5C, GOLGA4, HARBI1, GIGYF2, PGGHG, ANK3, BHLHA15, EMP1, GRIN1, SETMAR, MED13, TRIM8, PPP2R1B, ENO2, COG5, PRKD3, P3H1, CSF2RB, DCP1A, SLC6A8, HVCN1, FBXO44, CELSR1, SRR, METTL27, TRIM9, NFATC2, USP47, NISCH, PRCP, ANK2, CACNA2D3, TMEM163, SLC5A9, SUPT20H, PSTPIP2, MAMLD1, SLC25A17, ENPP3, FKRP, XKR5, TMCC3, KIF11, EXD2, MNT, PRKN, DLAT, ST8SIA2, ONECUT2, TMCO4, WDR82, GDAP1, GCK, RFC1, NFATC1, SELENON, SUDS3, PCNX1, FSD1L, RFT1, TRIM11, SIK1, EXOG, USP49, SPEG, SRRM2, SET, PRKG2, RPAP1, SPPL3, SRC, NSD3, EPHA8, SLC51A, CCBE1, LGI2, SLC43A2, MGRN1, PAQR5, DOCK9, HAPLN3, CHD3, ICA1L, HSPA13, ACTN4, HECW1, PLAGL2, ATP8B3, PTPA, EZH1, CRPPA, RPH3AL, KIF5C, SLC25A44, HYAL1, ACP3, DCBLD2, TEAD4, BAG6, MOB3C, DCLK2, MOB1A, MIGA2, GAB1, NOL4L, FCGR1A, CARM1, MECP2, CHD5, GNAI2, SRI, TANGO6, AK1, CRY2, PITPNM3, TMOD2, FGF1, PARD3B, HEYL, PAPPA, ENPP1, GJE1, NFE2L2, PAPPA2, SFXN4, FZD4, SCARF1, ENOX2, GNAI3, HIF1AN, IARS1, SCARA3, FBXL20, TCF23, SLC6A7, CSF1R, ATF2, CYRIB, KHSRP, ABCC6, NPTXR, TRIM23, EIF3D, PARD3, GRIK5, PPP2R2C, GJD4, NSD2, FSCN1, HAPLN4, MAPKAPK3, MPZL3, ATP8B2, ANGPTL7, CPLX4, MPRIP, SETX, PRKCZ, VSX1, FBXO45, LGI1, TEC, FRS2, PEF1, SPC25, CASKIN2, TECTB, MBTD1, ATP6V1B2, GARNL3, MAPKBP1, SRRM4, SUCLG1, SETD1B, GREM2, CELSR3, OTOG, SHISA7, MOB1B, ENPEP, ESRRB, ERC2, NKIRAS2, SLC7A14, MAP3K2, COP1, RSPRY1, DCC, AIFM2, SRRM3, TRH, PHF6, RINT1, TRIB1, LLGL2, USP29, SCUBE1, ATP8B1, FITM2, KIF1C, GSTZ1, NFIA, COG4, FBF1, FBXO7, PPP2R2A, RFTN2, NEFM, PAQR8, MOBP, MYH10
Column: pone.0211739.s010.xlsx-Sheet1-Putative_common_targets_of_miR-741-3p_miR-871-3p_and_miR-880-3p

Paper: PMC6358104 (part 2 of 2)
